Paper: PMC12619211
Gene lists read by software from the paper's tables and supplementary files (Rummagene). Names were converted to human gene symbols, whatever the organism studied; row order is not kept.

Column: 13148_2025_2007_MOESM2_ESM.xlsx-TableS4_DunedinPACE_CpGs-Unnamed_11; 13148_2025_2007_MOESM2_ESM.xlsx-TableS4_DunedinPACE_CpGs-Unnamed_12
Genes (73): ABCG1, ADCY8, AHRR, ATG4C, ATP8B2, BCL3, BLTP2, BRD2, CACNA1E, CASZ1, CD34, CLMN, CPT1A, CXCR1, DISP2, DSC3, ECHDC3, EML6, FBXW8, FCMR, GAD1, GALNT2, HDGFL1, HHIPL1, HTR4, IYD, KAZN, KCNAB2, KCNQ2, KIF19, LGALS3BP, LY6G5C, MBNL1, MICAL2, MIDEAS, MNDA, MUC4, MXD3, MYO10, MYT1L, NCR1, NFKBIE, NRAP, PCSK2, PHOSPHO1, PLBD1, PLK5, PMS1, PNMA1, PPP2R2C, PRDM16, PRSS16, RBFOX3, RBM26, RCAN2, RHBDF2, RNF215, RPS6KA2, SHANK2, SHROOM3, SLC9A1, SLITRK3, SOCS3, SORCS2, SYNGR1, THBS1, TNXB, TOX2, TP73, TRPS1, TSLIG1, VMP1, ZNF34

Column: 13148_2025_2007_MOESM2_ESM.xlsx-TableS5_TopEWAShits-Unnamed_8
Genes (33): ADGRB2, AGPAT4, ARHGAP17, ARHGEF10L, ATCAY, CCNB1IP1, CDH1, COL23A1, EPS8L2, GCNT2, GLI3, GMDS, GRIK4, MAEA, MAN1C1, MINDY2, NUMA1, PAM, PTCHD4, RADIL, RNF216, RPL5, SCAF8, SLC6A17, SREBF2, STAT1, THADA, TMEM132B, TOM1L2, TRAF2, TRIM67, ZDHHC14, ZER1
